Paper: PMC6858754
Gene lists read by software from the paper's tables and supplementary files (Rummagene). Names were converted to human gene symbols, whatever the organism studied; row order is not kept.

Column: 13287_2019_1427_MOESM1_ESM.docx-1-Name
Caption: CRISPR gRNAs (Additional file **1**)  Additional file 1: Tables. Primers and antibodies used in this study
Genes (19): PRDM14, NANOS3, GAPDH, DNMT1, DPPA3, SOX2, ALPL, DNMT3A, TET1, TET3, DAZL, PRDM1, TFAP2C, SOX17, TET2, NANOG, TBXT, DNMT3B, DDX4
